Source: Rummagene, which extracts columns of genes from supplementary tables. Genes are given as human symbols even where the study used another organism, and not in the table's order.

Genes (27): CCL2, CCL27, CCL5, CCL7, CSF1, CXCL1, CXCL10, CXCL9, HGF, IL10, IL13, IL15, IL17A, IL18, IL1RN, IL2, IL3, IL4, IL5, IL6, IL7, IL9, KITLG, LIF, MIF, TNFSF10, VEGFA
Column: 41598_2020_Article_80785.nxml--Biomarker
Caption: calculated as continuous values and the Cox regression analyses were performed at logarithm base **1**  Univariate analysis of biomarkers analyzed using the Bio-Rad’s premixed Bio-Plex Pro Human Cytokine 27-plex Assay and 21-plex AssayIL-1bIL-1raIL-2IL-4IL-5IL-6IL-7IL-8IL-9IL-10IL-12p70IL-13IL-15IL-17EotaxinFGF basicG-CSFGM-CSFIFN-gIP-10MCP-1MIP-1aPDGF-bbMIP-1bRANTESTNF alphaVEGFIL-1aIL-2RaIL-3IL12p40IL-16IL-18CTACKGROaHGFIFN-a2LIFMCP-3MCSFMIFMIGb-NGFSCFSCGF-bSDF-1aTNF bTRAIL

Paper: PMC7900104
